Source: Rummagene, which extracts columns of genes from supplementary tables. Genes are given as human symbols even where the study used another organism, and not in the table's order.

Genes (292): ADAMTS20, ADAMTS3, ADAMTS8, ADCYAP1, ADGRG6, AJAP1, ALDH1A2, AMIGO3, ANGPT4, ARFGEF3, ARHGAP15, ARHGAP28, ARHGAP31, ASCL1, ASS1, ATOH1, ATP6V1C2, AURKA, BARHL1, BARHL2, BHLHE22, BMP4, BTG1, BTG2, C1QTNF4, CABP1, CACNA2D3, CACNG4, CAPN5, CASS4, CBLB, CBLN1, CCND1, CDCA7, CDCA8, CDH20, CDK1, CERKL, CFAP36, CHRDL1, CHRNA4, CHST1, CHST8, CKAP2, CLVS1, CLVS2, CMTM8, CNMD, COL6A3, COL9A1, COL9A3, COTL1, CRLF1, CXCL14, CXCR4, DLL1, DSCAM, DYNC1I1, EBF2, EDNRB, EFNB2, EGF, EN1, ETS1, EVX2, EYA1, FABP6, FABP7, FAM110A, FBXO5, FGFBP3, FGFR3, FOXB1, FOXD3, FZD7, GAD1, GAD2, GADD45G, GAS1, GDF11, GFRA1, GHR, GJA5, GPNMB, GPR149, GRIN2A, GRM8, GRPR, GSX2, GYPC, HAS2, HCRT, HEPACAM2, HEYL, HMGB2, HMGB3, HMGN2, HMMR, HMX2, HMX3, HPGDS, HS3ST5, HSPB8, ID1, ID3, IGSF11, INCENP, INKA1, ISL1, ISM1, JAG2, KCNJ5, KCNT1, KIF18A, KIF2C, LAMB1, LAMP5, LEF1, LFNG, LGALS3, LGR5, LHX1, LHX2, LHX5, LHX9, LMX1A, LMX1B, LRP4, LRRN1, LTK, LUZP2, LZTS1, MAB21L1, MAB21L2, MAP1A, MINAR1, MIS18BP1, MKI67, MLANA, MLPH, MSX1, MSX2, MXD3, MYBL1, MYO7A, MYT1, NASP, NCALD, NEFL, NEFM, NEO1, NEUROD4, NEUROG1, NGFR, NHLH2, NID2, NIN, NKD1, NKX6-1, NKX6-2, NPFF, NPPC, NPR2, NPR3, NRARP, NRN1, NRXN3, NSG1, NSG2, NTNG1, NTRK3, NUSAP1, OLFML3, OLIG3, ONECUT1, OTOP1, PAPLN, PAX2, PAX6, PBK, PCDH18, PCDH19, PCDH8, PDGFA, PDZRN3, PDZRN4, PENK, PERP, PID1, PKDCC, PLCL1, PLK2, PNOC, PNRC1, POU4F2, PPP1R17, PPP1R1C, PRDM12, PRDM13, PRDM8, PRICKLE1, PRLH, PROCA1, PROX1, PRR18, PTF1A, PTN, PTPRG, PTPRZ1, PXDC1, QSOX1, RAB26, RAB38, RAPGEF5, RASEF, RDH8, RFX4, RHBDL3, RSPO1, RSPO2, RSPO3, SCUBE2, SEMA3F, SERTAD4, SFRP1, SGK1, SGO1, SH3RF3, SIX1, SKOR1, SLC17A6, SLC1A3, SLC22A3, SLC32A1, SLC6A5, SLIT3, SMOC1, SNAI2, SNAP91, SNCB, SOX10, SOX21, SP8, SSTR2, STK32B, STMN2, STRA6, SULF2, SYBU, SYNM, SYT4, TAGLN3, TFAP2A, TFAP2B, TFAP2E, TFEC, TGFB2, TIPE3, TK1, TLX3, TM6SF1, TMEM163, TMSB15B, TMSB4X, TNC, TNNC1, TNNT3, TP53I11, TPPP3, TRPM1, TSPAN10, TSPAN3, TUBB4B, UNC5D, UNCX, VIM, VSTM2L, VXN, WLS, WNT1, WNT16, WNT3A, WNT4, WNT7A, WNT7B, WNT9A, ZBTB16, ZC3H12C, ZIC1, ZIC2, ZIC4, ZNF804A
Column: develop-151-202973-TableS1.xlsx-Sheet_1-Table_S1_-_Top_20_genes_in_all_clusters

Genes (71): ADAMTS3, ALCAM, ARL6IP1, ATOH1, ATOH8, BAMBI, BIRC5, BUB3, CADM1, CADM3, CARMIL3, CDCA3, CKAP2, COL26A1, COLEC12, CTBP2, DCX, DKK3, DLX5, DPCD, EN1, F11R, GOLIM4, GPC3, HMGB1, HMGB2, HMGN2, HOXA3, ID1, ID2, IGFBP5, ISM1, JAG1, LPP, LRRN1, MAD2L1, MAP1B, MEIS1, MTCL1, MTFR2, MYH10, NANOS1, NDUFA1, NFIA, NOG, NOTCH1, NSG1, NSG2, NUCKS1, NXPH2, OLIG3, PBK, PLXNA4, PTTG1, RANGAP1, RARB, RDH10, RPS29, RRBP1, RSPO3, SCD, SGK1, SLC1A3, SLIT1, SOD1, TGFB2, TMSB4X, TOP2A, TUBB3, TUBB4B, ZFHX4
Column: develop-151-202973-TableS2.xlsx-Sheet_1-Table_S2-_Top_20_genes_in_re-clustered_roof_plate

Genes (86): ACKR3, ADAMTS15, ADAMTS5, ADCYAP1, AIF1L, AMIGO3, ARHGEF4, BACE2, BCL11B, BHLHE41, CA9, CDC25B, CHL1, CITED4, CRABP2, DAB1, DKK3, EBF1, ECRG4, EDNRB, ELAVL2, EMP2, ENPP2, FABP7, FOXD3, GADD45G, GFRA4, GJA1, GJA5, GPC1, GPNMB, GPR17, GSE1, HEY1, HPGDS, INSM1, ITGA6, KIT, KRAS, LAMB1, LDHB, LMO4, LPP, MLPH, MRPS28, MSX1, MSX2, MYT1, NEUROD1, NEUROD4, NEUROG1, NEUROG2, NRARP, NTRK3, PAK1, PAX7, PDGFA, PKIG, PMEL, POU4F2, PPP1R17, RAB38, RGMA, SELENOH, SEMA3A, SIX1, SLC35F1, SLC38A6, SNAI2, SOX2, SOX4, SPOCK1, SRRM3, SRRM4, SYT7, TAGLN3, TFDP2, TFEC, THSD7A, TLX3, TMCO1, TNNC1, TNNT3, TRIL, TRPM1, TSPAN10
Column: develop-151-202973-TableS3.xlsx-Sheet_1-Table_S3-_Top_20_genes_in_reclustered_DRG-melano_clusters

Paper: PMC11463963
